Paper: PMC11506336
Gene lists read by software from the paper's tables and supplementary files (Rummagene). Names were converted to human gene symbols, whatever the organism studied; row order is not kept.

Column: biomolecules-14-01283.nxml-Table_1-Candidate_Biomarkers
Genes (14): ABCC8, CCL2, VEGFA, NEFH, IL6, GFAP, IL10, BDNF, MAP2, UCHL1, CLDN5, CXCL8, S100B, MBP
